Paper: PMC5455971
Gene lists read by software from the paper's tables and supplementary files (Rummagene). Names were converted to human gene symbols, whatever the organism studied; row order is not kept.

Column: v1.xml-Table_1-Gene
Genes (10): IL6R, TMPRSS6, TFR2, HJV, NEO1, SLC40A1, ERFE, BMP6, HFE, HAMP

Column: v1.xml-Table_2-Gene
Genes (12): FLVCR2, TF, HMOX1, CD163, SCARA5, HEPH, TFRC, SLC11A2, CP, SLC48A1, LRP1, FLVCR1
